Paper: PMC5785498
Gene lists read by software from the paper's tables and supplementary files (Rummagene). Names were converted to human gene symbols, whatever the organism studied; row order is not kept.

Column: 41598_2018_Article_19937.nxml--Name
Caption: Tandem mass spectrometry analysis identified twenty-four differentially regulated proteins from tongue tumor samples (Figure S**2**)  List of 24 differentially regulated proteins describing the name, average fold ratio, statistical significance value and regulation status obtained from Biological Variate analysis in DeCyder SoftwareCKMT1MYL PFMYL 4GAPDHTFHSPA8CA1MYL2SERPINA1S100A7TPM3HBBSERPINB5FKBP7YWHAZSERPINB3HSPA5PSME1ANXA5TXNTPM4CFL1CFL2ANXA1
Genes (21): SERPINB3, HBB, FKBP7, MYL2, SERPINB5, HSPA5, SERPINA1, ANXA5, TF, TXN, ANXA1, CA1, PSME1, TPM4, TPM3, CFL2, GAPDH, HSPA8, CFL1, YWHAZ, S100A7
